Paper: PMC11151221
Gene lists read by software from the paper's tables and supplementary files (Rummagene). Names were converted to human gene symbols, whatever the organism studied; row order is not kept.

Column: JCMM-28-e18362.nxml-TABLE_3-Target
Genes (7): TNFRSF17, KLRK1, CD5, TACSTD2, CD70, CD19, IL3RA
